Paper: PMC3807697
Gene lists read by software from the paper's tables and supplementary files (Rummagene). Names were converted to human gene symbols, whatever the organism studied; row order is not kept.

Column: v1.xml-Table_1-AffyChanged__AgNC
Genes (135): ABHD5 ACOX2 AGO2 ANKMY2 AQP3 ARHGEF28 ARMCX1 ARMCX6 ATP2A2 BAALC BEND6 BPNT2 BRCA1 BZW2 CA2 CALCB CAMK2G CDC42BPA CEMIP2 CHST2 CORO1A CRYBA2 CXCL14 DARS2 DDO DIXDC1 EFHC1 ELOVL1 ERRFI1 FGF2 FGFR2 FOSB FOSL1 FST GALE GNE GNG2 GPR61 HMMR HOOK2 IFT25 IGF1R IL27RA INHBA INS ITGA6 JAK1 KLF5 KLHL24 LGI1 LIAS MAP2K6 MAPKAPK3 MCF2L MEST MGAT4A MMD MOCOS N4BP2L1 NEDD4L NEIL2 NNAT NR4A1 NTRK2 NXPH1 OLR1 OMG P4HA3 PAH PALMD PARP9 PDE4B PFKFB3 PIGN PIK3R2 PLAGL1 PLAU PLK3 PPP1R14C PTGFR PTPRK PTPRN RAB3A RAB6A RASA2 RASD1 RASSF1 RFX5 RHPN2 RILPL2 RPS6KA5 SALL2 SAMHD1 SCN5A SEMA6A SERPINE1 SGK1 SIRT3 SLC1A5 SLC25A34 SLC38A1 SLC41A2 SLC4A7 SLC6A15 SMAGP SMPD3 SMYD2 SPRY2 SRGAP1 SSBP4 STARD10 STMN4 STRA6 SYT4 TAC1 TGFB2 THRSP TIPE3 TJP2 TM4SF1 TMT1A TNFSF8 TOR1AIP2 TOX TRIB1 UBL3 UGDH UNC119 UPP1 VASP VIP VLDLR VSNL1 ZC3H12A ZMYND12

Column: v1.xml-Table_1-Unnamed_5
Genes (40): AGPAT5 AKAP4 ALG13 CDC42EP2 CITED1 CPEB1 CYP39A1 DBP DCLK1 DZIP3 EIF6 ETS2 FABP3 FBXL4 FDFT1 FGF1 FGF10 FGF12 GAL GEM HACL1 HMOX1 HMOX2 IRF9 KLF11 LIX1 LMO7 MXI1 NTHL1 PCSK1 PHLDA1 PLAT RIC3 RPE SEC23B SHISA2 SLC6A2 TCP11L2 ZAP70 ZDHHC22

Column: v1.xml-Table_1-Unnamed_9
Genes (64): ACTN2 ADM ARAP2 ARHGAP21 ARL4C B3GALNT2 C11orf16 C2CD4B CC2D2A CD24 CERS4 COBLL1 COQ8A CREM CSRNP1 DHRS12 DHX58 DNAJB5 DYTN GK GPD1L HAS1 HES4 HTR2B ITGA2 JPH4 KANK1 KCNE1 KLHDC8B LACTB2 LINGO1 LRIG1 MAP7 MBNL2 NR3C2 NRP2 NUPR1 OAS2 ODF2L PARM1 PDXP PIK3IP1 PRRT1 PTER PTPRD RALA RALGPS1 RBM43 RIMS1 RPS6KA3 SESN1 SIPA1L1 SLC22A23 SLC6A20 SLC7A1 SLCO4A1 SMAP2 SPRY4 STC1 STK17A TFPI2 TOR1AIP1 TUBA4A WDR76

Column: v1.xml-Table_1-Unnamed_12
Genes (115): ADCY5 ADCYAP1 AFAP1 AFF2 AJAP1 AK9 AMOTL1 ANKS1B ARNT2 ATP6V1E2 BCL2L11 BDNF BIK BTBD9 CAB39L CAPN14 CAPS CBR1 CCDC60 CCK CCKAR CDKN2D CEND1 CERS4 DCDC1 DHX58 DIO3 DNAAF1 DOK5 EEIG2 EHHADH ENO4 EPHX4 ETV5 FAM216A FANK1 FKBP1B FMNL2 FOXN3 GOLIM4 GPR137C GPR176 GPR6 GRIN3A H1-3 HCN1 HESX1 HOMER1 IRAK3 ISYNA1 IZUMO4 KANK4 KCNAB1 KCNH7 KCNJ12 LRRC36 LYSMD2 MAB21L2 MAP6 MARCHF4 MAST1 MCC METTL15 METTL25B MOB3A NCS1 NEFH NETO1 NPPA NPTX2 NPY OTULINL PBX4 PHIP PI4K2B PMFBP1 PPP1R36 PRKX PRRT1 RASD2 RBFOX3 RCOR2 RGS17 RIMS2 RNF125 RTL1 RTP4 SAMD4A SAXO4 SERINC5 SGMS2 SGTB SH2B3 SLC12A5 SLC30A7 SLC37A3 SPESP1 SSPN STK32B STOX1 SYNDIG1 TBX20 TMCC3 TMEM25 TMIE TMOD2 URB2 VGF VMAC WDR4 XKR4 YDJC ZC4H2 ZMAT1 ZNF706

Column: v1.xml-Table_2-AffyChangedAgNC
Genes (60): BIRC3 CA2 CCL2 CCL5 CD14 CD83 CEBPD CFLAR CHN2 CXCL2 CXCL8 DRAM1 DUSP10 GFPT2 HMOX1 ICAM1 IFI16 IFIH1 IFNAR2 IL6 IRF1 IRF5 JUNB KCNK1 MX1 NFKB2 NFKBIA NFKBIZ NMI NR2F1 OLR1 OPTN PARP8 PDGFRL PLAU PLAUR PPARGC1A PRSS2 PSMB8 PSMB9 PTX3 RELB RFX5 RGS1 RSAD2 SDC4 SELE SELP SERPINE1 SOX18 SULT1B1 THRSP TLR2 TMEM140 TNIP1 TP53 TRIM21 UST VCAM1 ZC3H12A

Column: v1.xml-Table_2-Unnamed_5
Genes (6): CASP4 CSF1 ISG15 MAP2K6 PUM1 SMPD3

Column: v1.xml-Table_2-Unnamed_9
Genes (20): ABTB2 CCL1 CCL20 CPOX CXCL16 GBP5 IFNGR2 IPMK MAP3K8 MOB3B NEDD4 NFKB1 NFKBIE ORC4 PDXP PSMB10 RRAS2 SLC10A2 TAP1 TFPI2

Column: v1.xml-Table_2-Unnamed_12
Genes (32): ATOH8 BDKRB1 CAPS CASP7 CXCL3 CXCL6 DNAAF1 EEIG2 FMNL2 GBP7 HTR3B IFIT3 IRAK3 KCNJ12 KLK12 LRRC3B MAP6 MOB3B MPV17L NFE2L3 RCOR2 RNF125 RTP4 SLC19A2 STAT5A STX11 TIPE1 TMCC3 TNFAIP3 TNFRSF9 TREM2 WDR4
